Paper: PMC3465613
Gene lists read by software from the paper's tables and supplementary files (Rummagene). Names were converted to human gene symbols, whatever the organism studied; row order is not kept.

Column: v1.xml-Table_2-Unnamed_0
Genes (8): LRP1, PPARG, PCSK9, SOAT1, ABCA1, LIPC, ABCG5, SCARB1
